Paper: PMC10725437
Source: Rummagene, which extracts columns of genes from supplementary tables. Genes are given as human symbols even where the study used another organism, and not in the table's order.

Column: 41526_2023_Article_339.nxml--Ensembl_ID
Caption: The expression of **2**  Senescence pathway genes modulated by microgravityATF3BHLHE40CAPN5CBX2CCNB1CCNB2CCNE2CDC25ACDC25CCDK1CDKN1ACEBPBCXCL8E2F1E2F2E2F5E2F7E2F8EZH2GADD45BHBP1IL6IL1ALMNB1MMP1MMP3PDK4PHF19RBL1RPS6KA4SMAD6SMAD7SOD2SQSTM1TGFB3TLR2ZFP36L1
Genes (36): ATF3, BHLHE40, CAPN5, CBX2, CCNB1, CCNB2, CCNE2, CDC25A, CDC25C, CDK1, CDKN1A, CEBPB, CXCL8, E2F1, E2F2, E2F5, E2F7, E2F8, EZH2, GADD45B, HBP1, IL1A, IL6, LMNB1, MMP1, MMP3, PDK4, PHF19, RBL1, RPS6KA4, SMAD6, SMAD7, SQSTM1, TGFB3, TLR2, ZFP36L1

Column: 41526_2023_Article_339.nxml--Gene_symbol
Genes (37): ATF3, BHLHE40, CAPN5, CBX2, CCNB1, CCNB2, CCNE2, CDC25A, CDC25C, CDK1, CDKN1A, CEBPB, CXCL8, E2F1, E2F2, E2F5, E2F7, E2F8, EZH2, GADD45B, HBP1, IL1A, IL6, LMNB1, MMP1, MMP3, PDK4, PHF19, RBL1, RPS6KA4, SMAD6, SMAD7, SOD2, SQSTM1, TGFB3, TLR2, ZFP36L1

Column: 41526_2023_339_MOESM6_ESM.xlsx-Cell_prolif_log2FC_1-Supplementary_Data_5_-_Modulated_genes_comparison_µg_vs_1g_flight_control_in_cell_proliferation_pathways_log2FC_1
Caption: The “cell proliferation” pathway (Fig. 2a) contains a majority of downregulated genes (Supplementary Data **5**)  Supplementary Data 5
Genes (123): ABCA1, ACSL4, ANGPTL4, ARF4, ATF3, ATF4, AURKB, BHLHE40, BIRC5, BRCA1, BUB1, BUB1B, CAPN5, CBX2, CCNA2, CCNB1, CCNB2, CCNE2, CDC20, CDC25A, CDC25C, CDC45, CDC6, CDC7, CDCA8, CDK1, CDKN1A, CDKN2C, CDT1, CEBPB, CENPA, CENPE, CENPH, CENPK, CENPO, CENPP, CENPU, CENPW, CHAC1, CLSPN, CXCL8, DNA2, E2F1, E2F2, E2F5, E2F7, E2F8, EIF2AK3, ESPL1, EZH2, FANCD2, FBXO5, FTH1, FTL, GADD45B, GCLC, H2AC21, H2AZ2, H2BC10, H2BC17, HBP1, IL1A, IL1B, IL6, INCENP, KIF11, KIF23, KIF2C, KNL1, KNTC1, LIG1, MCM2, MCM3, MCM4, MCM5, MCM6, MCM8, MXD3, MYC, NDC80, NEK2, NSL1, NUF2, ORC1, ORC6, PCNA, PDK4, PHF19, PKMYT1, PLK1, PLK4, POLA1, POLA2, POLE, PRC1, PRIM1, PRKAA2, PTTG1, RBL1, RELB, RFC2, RFC5, RPS6KA4, SAT1, SKA1, SKA3, SLC39A14, SLC39A8, SLC7A11, SMAD6, SMAD7, SOD2, SPC24, SPC25, SPDL1, SQSTM1, SUV39H1, TGFB3, TLR2, TOP2A, TTK, ZFP36L1, ZWINT

Column: 41526_2023_339_MOESM6_ESM.xlsx-Cell_prolif_log2FC_1-Unnamed_2
Caption: The “cell proliferation” pathway (Fig. 2a) contains a majority of downregulated genes (Supplementary Data **5**)  Supplementary Data 5
Genes (122): ABCA1, ACSL4, ANGPTL4, ARF4, ATF3, ATF4, AURKB, BHLHE40, BIRC5, BRCA1, BUB1, BUB1B, CAPN5, CBX2, CCNA2, CCNB1, CCNB2, CCNE2, CDC20, CDC25A, CDC25C, CDC45, CDC6, CDC7, CDCA8, CDK1, CDKN1A, CDKN2C, CDT1, CEBPB, CENPA, CENPE, CENPH, CENPK, CENPO, CENPP, CENPU, CENPW, CHAC1, CLSPN, CXCL8, DNA2, E2F1, E2F2, E2F5, E2F7, E2F8, EIF2AK3, ESPL1, EZH2, FANCD2, FBXO5, FTH1, FTL, GADD45B, GCLC, H2AC21, H2AZ2, H2BC10, H2BC17, HBP1, IL1A, IL1B, IL6, INCENP, KIF11, KIF23, KIF2C, KNL1, KNTC1, LIG1, MCM2, MCM3, MCM4, MCM5, MCM6, MCM8, MXD3, MYC, NDC80, NEK2, NSL1, NUF2, ORC1, ORC6, PCNA, PDK4, PHF19, PKMYT1, PLK1, PLK4, POLA1, POLA2, POLE, PRC1, PRIM1, PRKAA2, PTTG1, RBL1, RELB, RFC2, RFC5, RPS6KA4, SAT1, SKA1, SKA3, SLC39A14, SLC39A8, SLC7A11, SMAD6, SMAD7, SPC24, SPC25, SPDL1, SQSTM1, SUV39H1, TGFB3, TLR2, TOP2A, TTK, ZFP36L1, ZWINT

Column: 41526_2023_339_MOESM6_ESM.xlsx-Cell_prolif_log2FC_0_58-Supplementary_Data_5_-_Modulated_genes_comparison_µg_vs_1g_flight_control_in_cell_proliferation_pathways_log2FC_0_58
Caption: The “cell proliferation” pathway (Fig. 2a) contains a majority of downregulated genes (Supplementary Data **5**)  Supplementary Data 5
Genes (190): ABCA1, ACSL4, ACVR2B, AKT3, ANGPTL4, ARF4, ATF3, ATF4, ATM, AURKB, BHLHE40, BIRC5, BOD1, BRAF, BRCA1, BUB1, BUB1B, CACNA1C, CAPN5, CBX2, CBX7, CCNA2, CCNB1, CCNB2, CCND3, CCNE2, CDC20, CDC25A, CDC25B, CDC25C, CDC45, CDC6, CDC7, CDCA8, CDK1, CDK2, CDK7, CDKN1A, CDKN1B, CDKN2C, CDKN2D, CDT1, CEBPB, CENPA, CENPE, CENPH, CENPK, CENPL, CENPN, CENPO, CENPP, CENPQ, CENPU, CENPW, CHAC1, CHEK1, CLSPN, CTSB, CXCL8, DBF4, DNA2, DSN1, E2F1, E2F2, E2F5, E2F7, E2F8, EIF2A, EIF2AK3, ESPL1, EZH2, FANCD2, FBXO5, FOXO3, FOXO4, FTH1, FTL, GADD45A, GADD45B, GCLC, H2AC20, H2AC21, H2AX, H2AZ2, H2BC10, H2BC17, H2BC5, HBP1, HSP90AA1, IL1A, IL1B, IL6, INCENP, JUN, KIF11, KIF23, KIF2C, KNL1, KNTC1, LIG1, MACROH2A1, MAD2L1, MAP2K6, MAPK13, MAPK9, MAPKAPK2, MASTL, MCM2, MCM3, MCM4, MCM5, MCM6, MCM7, MCM8, MXD3, MYC, NDC80, NEK2, NFE2L2, NFKB2, NSL1, NUF2, ORC1, ORC6, PCNA, PDHX, PDK2, PDK4, PHF1, PHF19, PIK3C3, PIK3R3, PKMYT1, PLK1, PLK2, PLK3, PLK4, POLA1, POLA2, POLD1, POLE, PPP2R5B, PPP2R5D, PPP3CC, PRC1, PRIM1, PRIM2, PRKAA2, PTTG1, RBL1, RELB, RFC2, RFC3, RFC4, RFC5, RPA1, RPS6KA4, SAT1, SKA1, SKA2, SKA3, SKP2, SLC11A2, SLC19A1, SLC39A14, SLC39A8, SLC3A2, SLC7A11, SMAD6, SMAD7, SOD2, SPC24, SPC25, SPDL1, SQSTM1, STAT3, SUV39H1, TFDP1, TFRC, TGFB3, TGFBR3, TLR2, TOP2A, TP53, TTK, TXNRD1, WEE1, ZFP36L1, ZWILCH, ZWINT

Column: 41526_2023_339_MOESM6_ESM.xlsx-Cell_prolif_log2FC_0_58-Unnamed_2
Caption: The “cell proliferation” pathway (Fig. 2a) contains a majority of downregulated genes (Supplementary Data **5**)  Supplementary Data 5
Genes (190): ABCA1, ACSL4, ACVR2B, AKT3, ANGPTL4, ARF4, ATF3, ATF4, ATM, AURKB, BHLHE40, BIRC5, BOD1, BRAF, BRCA1, BUB1, BUB1B, CACNA1C, CALM3, CAPN5, CBX2, CBX7, CCNA2, CCNB1, CCNB2, CCND3, CCNE2, CDC20, CDC25A, CDC25B, CDC25C, CDC45, CDC6, CDC7, CDCA8, CDK1, CDK2, CDK7, CDKN1A, CDKN1B, CDKN2C, CDKN2D, CDT1, CEBPB, CENPA, CENPE, CENPH, CENPK, CENPL, CENPN, CENPO, CENPP, CENPQ, CENPU, CENPW, CHAC1, CHEK1, CLSPN, CTSB, CXCL8, DBF4, DNA2, DSN1, E2F1, E2F2, E2F5, E2F7, E2F8, EIF2A, EIF2AK3, ESPL1, EZH2, FANCD2, FBXO5, FOXO3, FOXO4, FTH1, FTL, GADD45A, GADD45B, GCLC, H2AC20, H2AC21, H2AX, H2AZ2, H2BC10, H2BC17, H2BC5, HBP1, HSP90AA1, IL1A, IL1B, IL6, INCENP, JUN, KIF11, KIF23, KIF2C, KNL1, KNTC1, LIG1, MACROH2A1, MAD2L1, MAP2K6, MAPK13, MAPK9, MAPKAPK2, MASTL, MCM2, MCM3, MCM4, MCM5, MCM6, MCM7, MCM8, MXD3, MYC, NDC80, NEK2, NFE2L2, NFKB2, NSL1, NUF2, ORC1, ORC6, PCNA, PDHX, PDK2, PDK4, PHF1, PHF19, PIK3C3, PIK3R3, PKMYT1, PLK1, PLK2, PLK3, PLK4, POLA1, POLA2, POLD1, POLE, PPP2R5B, PPP2R5D, PPP3CC, PRC1, PRIM1, PRIM2, PRKAA2, PTTG1, RBL1, RELB, RFC2, RFC3, RFC4, RFC5, RPA1, RPS6KA4, SAT1, SKA1, SKA2, SKA3, SKP2, SLC11A2, SLC19A1, SLC39A14, SLC39A8, SLC3A2, SLC7A11, SMAD6, SMAD7, SPC24, SPC25, SPDL1, SQSTM1, STAT3, SUV39H1, TFDP1, TFRC, TGFB3, TGFBR3, TLR2, TOP2A, TP53, TTK, TXNRD1, WEE1, ZFP36L1, ZWILCH, ZWINT

Column: 41526_2023_339_MOESM9_ESM.xlsx-Upstream_regulators_µg_vs_1g-Supplementary_Data_8_-_Upstream_regulator_analysis_IPA_-_comparison_µg_vs_1g_flight_control_-_data_showing_z-score_2
Caption: A total of 21**8**  Supplementary Data 8
Genes (193): ACTN4, ADORA3, AR, AREG, ATF4, B4GALT6, BTG2, BTK, CAMP, CBX7, CCDC50, CCL5, CCNK, CD14, CD36, CD3E, CD40LG, CDK19, CDKN1A, CEBPB, CGAS, CHD1, CKAP2L, COL18A1, COPA, CSF2, CTLA4, CTSG, CUX1, CYB561A3, CYBA, DGKA, E2F3, E2F4, E2F6, ECSIT, EGF, EGFR, EGR1, EIF2AK2, EIF2AK3, EIF4G1, EP300, EPHA2, ERBB2, ESR1, ESR2, EZH2, F2, F7, FAT1, FCGR2A, FOS, FOXL2, FOXM1, FOXO3, GLI1, GNA13, GPAT4, GPER1, GPR15LG, H2AZ1, HCAR2, HELLS, HIF1A, HLX, HNRNPAB, HSPB1, IFNG, IGF1, IKBKB, IKBKE, IL17A, IL17F, IL18, IL1A, IL1B, IL1RN, IL2, IL31, IL37, IL4, IL6, IMMT, INSIG1, IRF3, JAG2, JUN, KDM1A, KDM3B, KDM5B, KLF5, LAS1L, LETMD1, LGALS8, LIN9, MAP3K14, MAPK14, MAVS, MAX, MDM2, METTL3, MFAP5, MIF, MITF, MKNK1, MNT, MYB, MYBL2, MYC, MYD88, MYO6, NEDD9, NELFA, NELFCD, NELFE, NEUROG1, NFKB1, NLRP12, NOX4, NPM1, NUPR1, OSCAR, OSM, PALMD, PCLAF, PCM1, PDCD4, PELP1, PLG, PPARD, PPP2R5C, PPRC1, PRKAA1, PRKCD, PTGS2, RABL6, RARA, RB1, RBL2, RELA, RIGI, RNF138, RNF187, RNF20, S100A6, S100A7, S100A8, S100A9, SCD, SELPLG, SIN3A, SIX2, SMARCA4, SPI1, STAT1, STAT3, STING1, STK11, SUPT20H, TAB1, TAL1, TCIM, TERT, TFAP2A, TGFA, TGM2, THEM6, TIFA, TLR1, TLR2, TLR4, TLR6, TLR7, TNF, TNFRSF18, TNFRSF1A, TNFRSF9, TNFSF12, TNFSF14, TP53, TPR, TRAF6, TREM1, TRIM3, TRPS1, UXT, WWTR1, YAP1, YBX1, ZNF217, ZNF281, ZNF768

Column: 41526_2023_339_MOESM2_ESM.xlsx-EIF2_signaling-Supplementary_Data_1_-EIF2_signaling_comparison_1g_flight_vs_ground; 41526_2023_339_MOESM2_ESM.xlsx-EIF2_signaling-Unnamed_2
Caption: Transcriptomic analyses were performed by RNAseq on cells cultured in µg and at **1**  Supplementary Data 1
Genes (53): AGO3, AKT3, EIF1, EIF2A, EIF3H, EIF3L, HSPA5, PPP1R15A, RAP1A, RPL10, RPL12, RPL13, RPL13A, RPL15, RPL17, RPL18A, RPL21, RPL22, RPL22L1, RPL23A, RPL26, RPL27A, RPL29, RPL30, RPL31, RPL32, RPL34, RPL35A, RPL39, RPL4, RPL41, RPL5, RPL7, RPL9, RPLP1, RPLP2, RPS12, RPS13, RPS15A, RPS16, RPS18, RPS19, RPS20, RPS23, RPS25, RPS3, RPS3A, RPS4X, RPS6, RPS7, RPS9, RPSA, UBA52

Column: 41526_2023_339_MOESM2_ESM.xlsx-Coronavirus_pathogenesis-Supplementary_Data_1_-Coronavirus_pathogenesis_comparison_1g_flight_vs_ground; 41526_2023_339_MOESM2_ESM.xlsx-Coronavirus_pathogenesis-Unnamed_2
Caption: Transcriptomic analyses were performed by RNAseq on cells cultured in µg and at **1**  Supplementary Data 1
Genes (26): CXCL8, EEF1A1, EIF2A, FOS, IKBKB, IL6, MAPK13, PTGS2, RPS12, RPS13, RPS15A, RPS16, RPS18, RPS19, RPS20, RPS23, RPS25, RPS3, RPS3A, RPS4X, RPS6, RPS7, RPS9, RPSA, SERPINE1, TGFB1

Column: 41526_2023_339_MOESM2_ESM.xlsx-Pulmonary_Fibrosis_Idiopathic-Supplementary_Data_1_-Pulmonary_Fibrosis_Idiopathic_comparison_1g_flight_vs_ground; 41526_2023_339_MOESM2_ESM.xlsx-Pulmonary_Fibrosis_Idiopathic-Unnamed_2
Caption: Transcriptomic analyses were performed by RNAseq on cells cultured in µg and at **1**  Supplementary Data 1
Genes (29): ACVR2B, ADAMTS1, AKT3, CAV1, CCN4, COL12A1, COL1A1, COL1A2, COL3A1, COL5A2, EIF4EBP1, FGF18, FGFR4, FN1, FOS, FZD6, FZD8, HES1, IL11RA, IL6, MAP2K6, MAPK13, MMP2, PDGFC, PTEN, RAP1A, SERPINE1, TGFB1, THBS1

Column: 41526_2023_339_MOESM4_ESM.xlsx-µg_vs_1g-Unnamed_1
Caption: µg conditions (508 downregulated and 490 upregulated) as compared to 1 g (Supplementary Data **3**)  Supplementary Data 3
Genes (915): ABCA1, ABCA13, ABCA3, ABCA7, ABCB9, ABHD17C, ACKR3, ACSL1, ACSL4, ACYP1, ADAM33, ADAMTS5, ADAMTSL1, ADAMTSL4, ADAT2, ADCY8, ADGRG1, ADM2, ADRB2, AGFG2, AIF1L, AK5, AKAP12, AKR1B1, AKR1C1, AKR1C2, ALDH1A3, ALPK2, AMPD3, ANGPTL4, ANKFN1, ANKRD36, ANKRD36B, ANKRD36C, ANLN, APOBEC3B, AR, ARF4, ARFGEF3, ARHGAP11A, ARHGAP11B, ARHGAP18, ARHGAP33, ARHGAP44, ARHGEF39, ARHGEF6, ARID3B, ARID5A, ARID5B, ARL5B, ARRDC3, ARSG, ASAP3, ASF1B, ASPM, ATAD2, ATAD5, ATF3, ATF4, ATOH8, AUNIP, AURKA, AURKB, AXL, AZI2, BACH1, BARD1, BBC3, BCL2L11, BCL6, BDH1, BHLHE40, BIRC3, BIRC5, BLM, BMP2, BMP6, BNIP3L, BRCA1, BRCA2, BRIP1, BRME1, BTG2, BUB1, BUB1B, C18orf54, C1QTNF1, C21orf58, C3, C4B, C5, C5orf34, C9orf72, CA12, CABLES2, CACNA1H, CADPS2, CALCOCO1, CAPN5, CAPS, CARD6, CASP4, CAV1, CAV2, CAVIN2, CAVIN3, CBLB, CBX2, CCDC15, CCDC150, CCDC71L, CCDC80, CCL2, CCNA2, CCNB1, CCNB2, CCNE2, CCNF, CCNL1, CD163L1, CD99L2, CDC20, CDC25A, CDC25C, CDC37L1, CDC45, CDC6, CDC7, CDCA3, CDCA4, CDCA5, CDCA7, CDCA8, CDH15, CDH24, CDH6, CDK1, CDKN1A, CDKN2C, CDKN3, CDT1, CEBPB, CEBPD, CELSR3, CEMIP, CENPA, CENPE, CENPF, CENPH, CENPI, CENPK, CENPM, CENPO, CENPP, CENPU, CENPW, CEP128, CEP162, CEP55, CEP57L1, CEP72, CEP78, CFAP36, CFAP69, CH25H, CHAC1, CHAF1A, CHAF1B, CHD7, CHI3L2, CHMP2B, CHRM3, CHST11, CHTF18, CILK1, CIP2A, CIT, CKAP2, CKAP2L, CLDN11, CLK1, CLMN, CLN6, CLSPN, CLU, COG3, COG6, COQ2, COXFA4L3, CPA4, CRADD, CREBRF, CROT, CSF2, CSF3, CSRNP1, CTSC, CTSL, CTSS, CXCL1, CXCL2, CXCL3, CXCL5, CXCL6, CXCL8, CYB561D2, CYB5D1, CYP1B1, CYRIA, DAAM1, DAPK1, DBF4B, DCAF15, DCK, DCPS, DDB2, DDIAS, DDIT3, DDIT4, DDIT4L, DEDD2, DENND2D, DENND4A, DEPDC1, DEPDC1B, DHFR, DHRS11, DHRS7, DIAPH3, DIO3, DIXDC1, DKK1, DLGAP5, DLL1, DLL4, DNA2, DNAJB9, DNMT1, DSCC1, DSE, DTL, DUSP1, DUSP16, DUSP4, DUSP5, DUSP6, DUSP8, DYNC2I2, E2F1, E2F2, E2F5, E2F7, E2F8, EDIL3, EEF1AKMT4, EFL1, EFNA1, EGR1, EHF, EIF2AK3, ELF3, ELL2, EME1, EML6, ENO3, ENPP1, EPAS1, EPHA5, EPPK1, ERCC6L, EREG, ERG, ERLEC1, ERN1, ESCO2, ESPL1, EXO1, EXO5, EXOSC5, EZH2, FAM107A, FAM110B, FAM111B, FAM180A, FAM8A1, FANCA, FANCB, FANCD2, FANCG, FANCI, FANCM, FAT4, FBXL7, FBXO5, FEN1, FGD4, FGF13, FGF2, FGF5, FIGN, FIRRM, FKBP5, FMN2, FOS, FOSB, FOXA2, FOXC1, FOXL1, FOXM1, FOXRED2, FSBP, FTH1, FTL, GAB2, GABARAPL1, GABBR2, GABRA2, GADD45B, GALNT10, GALNT15, GALNT3, GALNT5, GAREM1, GAS2L1, GAS2L3, GCLC, GDF15, GDNF, GEN1, GINS1, GINS2, GINS4, GJA1, GJB2, GK, GLI2, GLIS3, GLRX, GNAZ, GNB5, GOLGA3, GPAT3, GPC4, GPCPD1, GPRC5C, GSAP, GSTA4, GSTCD, GTSE1, H1-0, H1-10, H1-5, H2AC11, H2AC12, H2AC13, H2AC14, H2AC15, H2AC16, H2AC17, H2AC21, H2AC25, H2AC4, H2AC7, H2AC8, H2AZ2, H2BC10, H2BC11, H2BC13, H2BC14, H2BC17, H3C1, H3C10, H3C11, H3C12, H3C13, H3C15, H3C2, H3C3, H3C4, H3C6, H3C7, H3C8, H4C1, H4C11, H4C14, H4C2, H4C9, HACE1, HASPIN, HAUS8, HBP1, HECA, HECW2, HELLS, HERPUD1, HES1, HILPDA, HIVEP2, HJURP, HK2, HLA-DPB1, HLX, HMGB3, HMMR, HOXB9, HRCT1, HRH1, HS3ST3B1, HSPA1B, HSPA6, HTRA1, HYAL3, ICAM1, ICAM5, ICMT, IER3, IFRD1, IGFBP3, IL1A, IL1B, IL24, IL32, IL33, IL6, INCENP, INHA, INO80B, INSIG1, INSIG2, INSYN2B, IQGAP3, IRAK2, IRF7, IRS2, ITGA2, ITGB3, ITGB8, ITGBL1, JARID2, JMY, JPH2, JUNB, JUND, KBTBD11, KCNIP3, KCNK1, KCNMA1, KDM5B, KDM6B, KDM7A, KIF11, KIF14, KIF15, KIF18A, KIF18B, KIF20A, KIF20B, KIF22, KIF23, KIF24, KIF2C, KIF4A, KIFC1, KLC4, KLF4, KLF9, KLHL24, KLHL28, KNL1, KNSTRN, KNTC1, KPNA2, KRTAP1-5, KYNU, LACC1, LAMA1, LAMA2, LIF, LIG1, LMNB1, LMNB2, LONRF1, LOXL1, LRATD2, LRIG1, LRR1, LRRC20, LRRC37A3, LRRC37B, LRRC45, LURAP1L, LY96, LYST, LZTS1, MAFB, MAFF, MAGI3, MAMLD1, MAN1A1, MAP4K2, MAPRE3, MBOAT2, MCM10, MCM2, MCM3, MCM4, MCM5, MCM6, MCM8, MCTP2, MEGF6, MELK, METTL25B, MEX3B, MFSD2A, MIA2, MICALL2, MID1IP1, MINDY2, MKI67, MME, MMP1, MMP3, MMS22L, MMUT, MNT, MPC1, MSC, MSH5, MSMO1, MT-CO3, MT1E, MT1X, MT2A, MTSS1, MTUS1, MXD1, MXD3, MXI1, MXRA8, MYBL1, MYBL2, MYC, NAALADL2, NABP1, NAMPT, NAPEPLD, NASP, NCAPD2, NCAPD3, NCAPG, NCAPG2, NCAPH, NCOA3, NCOA7, NCR3LG1, NDC80, NDOR1, NDRG1, NECTIN1, NEIL3, NEK2, NEMP1, NEU1, NEURL1B, NEXN, NFASC, NFIL3, NFKBIA, NFKBIZ, NGEF, NHS, NIPAL3, NLGN1, NLRP1, NPC1, NPIPA7, NPRL2, NPTX1, NR1D1, NR4A2, NR4A3, NRCAM, NREP, NRG1, NRM, NSL1, NTM, NTN4, NUCKS1, NUF2, NUSAP1, OBSCN, OCEL1, OLFML2A, ORC1, ORC6, OSER1, OSGIN1, OSMR, OTUD1, P2RX4, P2RX7, P2RY11, PAG1, PAQR4, PARD6B, PARPBP, PASK, PBK, PCBP3, PCDH18, PCDH9, PCDHGB2, PCLAF, PCNA, PDE5A, PDE7B, PDK4, PDSS1, PELI2, PER1, PGM2L1, PHF19, PHF21A, PHLDA1, PI3, PIF1, PIM1, PIM3, PIMREG, PITPNC1, PJA2, PKMYT1, PKN3, PKNOX2, PKP2, PLA2G4A, PLA2G6, PLCE1, PLCXD1, PLIN2, PLK1, PLK4, PLPP5, PNPLA8, PNRC1, POLA1, POLA2, POLE, POLQ, POLR3D, POLR3G, POPDC3, PPM1K, PPP1R15A, PPP1R15B, PPP1R3B, PRC1, PRDM1, PRIM1, PRKAA2, PRKDC, PRPH, PRR11, PRRX1, PRXL2B, PSMC3IP, PSRC1, PTGS2, PTP4A1, PTPRH, PTPRO, PTPRQ, PTPRU, PTTG1, PTX3, PXMP2, RAB15, RAB33B, RACGAP1, RAD51, RAD51AP1, RAD54B, RAD54L, RALGAPA2, RASSF8, RBL1, RCAN3, RELB, REXO5, RFC2, RFC5, RFTN2, RGCC, RGS2, RGS9, RHOB, RIMS1, RIPK2, RIPOR2, RIPOR3, RMI1, RMI2, RNASEH2A, RND3, RNF144B, RNF150, RORA, RPS27, RPS6KA4, RRAD, RRAGD, RRM1, RRM2, SACK1D, SANBR, SAT1, SCN3A, SDC1, SDCBP2, SEC23B, SEC24A, SELENOM, SEMA6D, SEPHS1, SERP1, SERPINE2, SESN2, SEZ6L2, SGO1, SGO2, SH3TC2, SHANK1, SHANK2, SHCBP1, SHMT1, SIPA1, SKA1, SKA3, SLC16A6, SLC16A7, SLC17A5, SLC18B1, SLC19A2, SLC25A10, SLC25A29, SLC2A4RG, SLC30A1, SLC31A1, SLC39A14, SLC39A8, SLC41A2, SLC46A1, SLC46A3, SLC6A15, SLC6A6, SLC7A11, SLC7A2, SLCO3A1, SLF1, SLX4, SMAD6, SMAD7, SMC2, SMC4, SMOX, SNAI2, SNN, SOCS3, SOD2, SOWAHC, SOX8, SPA17, SPAG5, SPATS2L, SPC24, SPC25, SPDL1, SPEG, SPON2, SPSB3, SQLE, SQOR, SQSTM1, SRGN, SRP54, SRR, STARD10, STEAP2, STIL, STIMATE, STMN1, STPG1, STRBP, STXBP2, SUSD6, SUV39H1, SYNC, SYNE2, SYT17, TACC3, TAF4B, TBC1D15, TBC1D31, TBCD, TCF19, TEDC1, TEDC2, TENT5A, TFAP2A, TFPI2, TGDS, TGFB3, TGIF1, THBD, THBS1, THY1, TICRR, TIMELESS, TIMP1, TIPE1, TK1, TLR2, TLR3, TM4SF1, TM7SF3, TMEM106C, TMEM154, TMEM156, TMEM170B, TMEM45A, TMOD1, TMPO, TNFAIP3, TNFAIP6, TNFAIP8, TNFRSF19, TNFRSF21, TOM1, TOMM7, TONSL, TOP2A, TP73, TPX2, TRAF3IP2, TRDMT1, TRERF1, TRIB1, TRIB3, TRIP13, TROAP, TRPA1, TSPAN15, TSPAN2, TTK, TYMS, TYRO3, UBC, UBE2C, UBE2T, UHRF1, UPP1, USP53, VANGL1, VCAN, VEGFA, VIM, VMP1, VNN1, VRK1, VSIG10, WBP2, WDHD1, WDR19, WDR62, WDR76, WHR1, WIPI1, WNK2, XRCC2, XRCC3, XXYLT1, YIF1A, YIPF2, YPEL2, ZBTB10, ZBTB18, ZC3H12A, ZCCHC2, ZCCHC7, ZFHX4, ZFP36, ZFP36L1, ZGRF1, ZHX2, ZNF107, ZNF253, ZNF367, ZNF431, ZNF519, ZNF550, ZNF618, ZNF66, ZNF682, ZNF695, ZNF697, ZNF704, ZNF714, ZNF718, ZNF724, ZNF736, ZNF90, ZNF93, ZWINT

Column: 41526_2023_339_MOESM8_ESM.xlsx-Inflammatory_log2FC_1-Supplementary_Data_7_-_Modulated_genes_comparison_µg_vs_1g_flight_control_in_inflammatory_and_arthritis_patterns_log2FC_1; 41526_2023_339_MOESM8_ESM.xlsx-Inflammatory_log2FC_1-Unnamed_2
Caption: altered in microgravity contains pathways with a high proportion of upregulated genes (Supplementary Data **7**)  Supplementary Data 7
Genes (75): ADAMTS5, ATF4, BHLHE40, BMP2, C3, C5, CAPN5, CASP4, CCL2, CEBPB, CEBPD, CSF2, CXCL1, CXCL2, CXCL3, CXCL5, CXCL6, CXCL8, CXCR4, DCN, DDIT4, DKK1, DUSP1, DUSP6, EGR1, EPAS1, EZH2, FGF2, FOS, FTH1, FTL, GLI2, HES1, HTRA1, IL1A, IL1B, IL33, IL6, IRAK2, IRF7, ITGA2, ITGB3, ITGB8, JARID2, LIF, LY96, LYST, MMP1, MMP3, MYC, NAMPT, NCOA3, NFKBIA, NLRP1, P2RX4, P2RX7, PRDM1, PRKAA2, PTGS2, PTX3, RELB, RIPK2, RPS6KA4, SLC39A8, SMAD6, SMAD7, SOCS3, SRGN, TGFB3, TLR2, TLR3, TNFAIP3, TRAF3IP2, UBC, VEGFA

Column: 41526_2023_339_MOESM8_ESM.xlsx-Inflammatory_log2FC_0_58-Supplementary_Data_7_-_Modulated_genes_comparison_µg_vs_1g_flight_control_in_inflammatory_and_arthritis_patterns_log2FC_0_58; 41526_2023_339_MOESM8_ESM.xlsx-Inflammatory_log2FC_0_58-Unnamed_2
Caption: altered in microgravity contains pathways with a high proportion of upregulated genes (Supplementary Data **7**)  Supplementary Data 7
Genes (151): ADAMTS5, AKT3, ANXA2, ASIC1, ATF4, BHLHE40, BMP2, BRAF, C3, C5, CAPN5, CASP2, CASP4, CCL2, CCL26, CEBPB, CEBPD, CKLF, COL11A2, COL12A1, COL13A1, COL18A1, COL1A1, COL22A1, COL4A5, COL5A1, COL6A3, COL7A1, CREB3, CSF2, CXCL1, CXCL2, CXCL3, CXCL5, CXCL6, CXCL8, CXCR4, DCN, DDIT4, DKK1, DUSP1, DUSP6, EGR1, EPAS1, EZH2, FGF2, FOS, FOXO3, FTH1, FTL, FZD2, FZD4, FZD8, GLI2, GLIS2, GSDME, HES1, HIF1A, HLA-DOB, HLA-E, HLA-F, HMGB1, HSP90AA1, HTRA1, IL1A, IL1B, IL33, IL6, IL6ST, IRAK1, IRAK2, IRAK3, IRF1, IRF7, ITGA11, ITGA2, ITGA4, ITGA6, ITGA7, ITGB3, ITGB8, JAK1, JARID2, JUN, LIF, LY96, LYST, MAP2K6, MAPK13, MAPK9, MAPKAPK2, MEF2C, MLKL, MMP1, MMP16, MMP2, MMP3, MYC, NAMPT, NCOA3, NFKB2, NFKBIA, NLRP1, NOD1, P2RX4, P2RX7, PARP16, PARP2, PARP3, PARP6, PGF, PIK3C3, PIK3R3, PPARA, PPP3CC, PRDM1, PRKAA2, PRKCA, PTGS2, PTX3, RBBP7, RELB, RIPK2, RPS6KA3, RPS6KA4, S1PR3, SDC4, SLC39A8, SLC8A1, SMAD6, SMAD7, SMO, SOCS3, SRGN, STAT3, STAT5B, SYK, TCF7, TGFB3, TICAM1, TICAM2, TLR2, TLR3, TNFAIP3, TNFRSF10B, TNFRSF11B, TNKS2, TRAF3IP2, TRAF5, UBC, VEGFA

Column: 41526_2023_339_MOESM7_ESM.xlsx-DNA_repair_log2FC_1-Supplementary_Data_6_-_Modulated_genes_comparison_µg_vs_1g_flight_control_in_DNA_repair_pathways_log2FC_1; 41526_2023_339_MOESM7_ESM.xlsx-DNA_repair_log2FC_1-Unnamed_2
Caption: of pathways composed of a majority of downregulated genes (Fig. 2b and Supplementary Data **6**)  Supplementary Data 6
Genes (56): ATF4, AURKA, BARD1, BLM, BRCA1, BRCA2, BRIP1, CCNB1, CCNB2, CDC25A, CDC25C, CDK1, CDKN1A, CHAF1A, CHAF1B, DDB2, DNA2, E2F1, E2F2, E2F5, E2F7, E2F8, EXO1, FANCA, FANCB, FANCD2, FANCG, FANCM, FEN1, GADD45B, GEN1, H4C1, H4C11, H4C14, H4C15, H4C2, H4C9, LIG1, NFKBIA, PCNA, PKMYT1, PLK1, POLA1, POLA2, POLE, POLE2, PRIM1, PRKDC, RAD51, RBL1, RFC2, RFC5, SMC2, SUV39H1, TOP2A, TP73

Column: 41526_2023_339_MOESM7_ESM.xlsx-DNA_repair_log2FC_0_58-Supplementary_Data_6_-_Modulated_genes_comparison_µg_vs_1g_flight_control_in_DNA_repair_pathways_log2FC_0_58; 41526_2023_339_MOESM7_ESM.xlsx-DNA_repair_log2FC_0_58-Unnamed_2
Caption: of pathways composed of a majority of downregulated genes (Fig. 2b and Supplementary Data **6**)  Supplementary Data 6
Genes (100): ACTB, ATF4, ATM, AURKA, BARD1, BLM, BRCA1, BRCA2, BRIP1, CBX1, CBX5, CCNB1, CCNB2, CDC25A, CDC25B, CDC25C, CDK1, CDK2, CDK7, CDKN1A, CHAF1A, CHAF1B, CHEK1, CKS1B, CKS2, COPS2, COPS6, CREB3, DDB2, DNA2, E2F1, E2F2, E2F5, E2F7, E2F8, ERCC2, EXO1, FANCA, FANCB, FANCC, FANCD2, FANCG, FANCL, FANCM, FEN1, GADD45A, GADD45B, GEN1, GPS1, H2AX, H4C1, H4C11, H4C12, H4C14, H4C15, H4C2, H4C3, H4C4, H4C8, H4C9, JUN, LIG1, MAPK13, MAPK9, MSH2, NFKBIA, PCNA, PKMYT1, PLK1, POLA1, POLA2, POLD1, POLD3, POLD4, POLE, POLE2, PPP2R5B, PPP2R5D, PRIM1, PRIM2, PRKDC, RAD51, RBBP8, RBL1, RFC2, RFC3, RFC4, RFC5, RPA1, SKP2, SLC19A1, SMC2, SUV39H1, TOP2A, TP53, TP73, UIMC1, UVSSA, WEE1, YWHAH
